Source: Rummagene, which extracts columns of genes from supplementary tables. Genes are given as human symbols even where the study used another organism, and not in the table's order.

Genes (6): MITF, PDE12, PDE7A, RHOT2, RLBP1, RPE65
Column: main.nxml--Abbreviation
Caption: PDE12; RHOT2 and RPE (RPE65; RLBP1; MITF and respectively were validated in all samples (**Table 4**)  RNA sample tissue origin validation based on retinal and choroidal tissue gene markersENSG00000179774ENSG00000151615ENSG00000205268ENSG00000174840ENSG00000140983ENSG00000116745ENSG00000017797ENSG00000187098

Genes (8): ATOH7, MITF, PDE12, PDE7A, POU4F2, RALBP1, RHOT2, RPE65
Column: main.nxml--Ensembl

Paper: PMC7334305
